Paper: PMC12192110
Source: Rummagene, which extracts columns of genes from supplementary tables. Genes are given as human symbols even where the study used another organism, and not in the table's order.

Column: curroncol-32-00359.nxml-Table_1-Altered_Gene
Genes (5): BAP1, FH, FLCN, MET, VHL
